Paper: PMC10344710
Gene lists read by software from the paper's tables and supplementary files (Rummagene). Names were converted to human gene symbols, whatever the organism studied; row order is not kept.

Column: main.pdf-2-Target_gene
Genes (5): AGO2 APOL6 ARHGDIA CCL22 TXNIP

Column: main.pdf-2-Target_gene_1
Genes (5): CDKN1A DFFA EFNB1 GDE1 KLHL21

Column: main.pdf-2-Target_gene_2
Genes (5): QSOX1 RAB1B SF3B3 SLC39A9 STAT2
